Paper: PMC11778930
Gene lists read by software from the paper's tables and supplementary files (Rummagene). Names were converted to human gene symbols, whatever the organism studied; row order is not kept.

Column: elife-102977-supp1.xlsx-Sheet1-Subunits_of_eIF3_and_proteins_pulled_down_by_anti-EIF3B_IP_from_undifferentiated_NPCs
Genes (33): CPSF6, EIF3A, EIF3B, EIF3C, EIF3D, EIF3E, EIF3F, EIF3G, EIF3H, EIF3I, EIF3J, EIF3K, EIF3L, EIF3M, EIF4E, PABPC1, PABPC4, RPL18, RPL23A, RPL24, RPL8, RPS18, RPS19, RPS2, RPS24, RPS26, RPS27, RPS27A, RPS3, RPS3A, RPS4X, RPS6, RPSA

Column: elife-102977-supp7.xlsx-Sheet1-List_of_antibodies_used_in_this_study
Genes (19): EIF3A, EIF3B, EIF3C, EIF3D, EIF3E, EIF3F, EIF3H, EIF3I, EIF3K, EIF3L, EIF3M, EIF4E, ID2, PABPC1, PAIP1, PAX6, RPS19, SLC38A2, SOX1
